Paper: PMC9686120
Source: Rummagene, which extracts columns of genes from supplementary tables. Genes are given as human symbols even where the study used another organism, and not in the table's order.

Column: 12890_2022_2240_MOESM2_ESM.xlsx-Interaction-Official_Symbol
Caption: The unweighted PPI network was constructed using GeneMANIA tool by **2**  Additional file 2. The details of the PPI network in the Cytoscape tool
Genes (37): ADIPOQ, AKR1C4, ANG, APOC1, APOC3, C1QA, CFHR3, CFHR4, CRIPTO, CRP, FCAR, FCN2, FGA, FN1, GULP1, GYPB, ITGA2B, ITGA5, ITGAV, ITGB3, KRT14, LRP1, MPO, NSG2, PHAF1, PLXDC2, PPIA, PRRC2A, RGS12, SIRPA, STAB2, TLN1, TMEM253, TMSB4X, TREML1, TUBA1B, TUBB3

Column: 12890_2022_Article_2240.nxml--Gene_symbol
Caption: differential protein expressions. P values were calculated from criteria t-test statistics (p value < 0.0**5**)  List of significantly down-regulated proteins level in serum of ML compared HC by t-testADIPOQANGAPOC1PLXDC2KRT14APOC3
Genes (6): ADIPOQ, ANG, APOC1, APOC3, KRT14, PLXDC2
